Source: Rummagene, which extracts columns of genes from supplementary tables. Genes are given as human symbols even where the study used another organism, and not in the table's order.

Genes (51): AKT2 BCL2L1 BCL2A1 AIFM1 BCL2 BTK BECN1 CBX7 ATF3 SMARCA2 YWHAE ARC BMI1 AURKA AR ITGAL VTCN1 EIF4EBP1 AKT1 CASP3 CD4 BAX ANXA1 AXL AKT3 BCL2L11 ATG7 ADAR HSPA5 SMARCB1 NUCLEOLIN ADM CBL ACACA BRD4 FNDC3A ABL1 CAV1 ASS1 BID ARID1A SMARCA4 CDH1 ASNS BAP1 ATG3 ITGB1 ASH2L CD276 CASP9 BAK1
Column: 41375_2024_2208_MOESM1_ESM.pdf-254-Unnamed_0

Genes (52): BCL2L11 ANXA1 BAP1 CAV1 ITGB1 SMARCA4 CASP9 ACACA YWHAE EIF4EBP1 SMARCA2 ADAR ATF3 SMARCB1 CBX7 BAX ABL1 CD4 BMI1 BECN1 ASH2L ATG7 NUCLEOLIN BCL2 AKT2 CASP3 ATG4B AKT1 ATG3 TP53BP1 AURKA ASNS HSPA5 CDH1 VTCN1 AKT3 ADM ARID1A ITGAL BRD4 ARC BTK BCL2L1 CD276 ASS1 BAK1 BCL2A1 CBL AIFM1 AR BID AXL
Column: 41375_2024_2208_MOESM1_ESM.pdf-254-Unnamed_1

Genes (57): CCND3 ERG ITGA2 EIF2S1 CXCR5 ETS1 DNMT1 EZH2 FOS CCNB1 EIF4E EZR PTGS2 CDX2 MUC1 CDC25C FASN CD74 BIRC2 CD70 CHEK2 DLST DUSP4 CDK2 CD44 EGFR CD86 CSNK2A1 DPF2 CDK9 MAPK1 FOXM1 E2F1 XPO1 EPHA2 CSK EIF4G1 CHEK1 EEF2 MECOM TNFRSF4 CSE1L CCND1 CLPP DLX1 CDK1 FLII CDT1 PTK2 EIF4G2 DUSP6 FN1 EEF2K DVL3 CREB1 CTCF MAPK7
Column: 41375_2024_2208_MOESM1_ESM.pdf-255-PECAM1

Genes (59): EIF4E EZR EZH2 EEF2K EIF4G2 CSNK2A1 CDX2 FLII CCND3 DVL3 ETS1 EEF2 CDK2 FN1 XPO1 CHEK1 ITGA2 PTGS2 CSE1L CDK9 CD70 CSK MUC1 DNMT1 CDK1 FOS DLX1 CDC25C CTCF CHEK2 EIF4G1 DLST ERG EPHA2 CREB1 CLPP DNM1L FASN CD74 CCNB1 MECOM EGFR EIF2S1 DUSP4 BIRC2 FOXM1 CDT1 PTK2 E2F1 CXCR5 CD44 DDB1 MAPK1 DUSP6 MAPK7 TNFRSF4 CD86 CCND1 DPF2
Column: 41375_2024_2208_MOESM1_ESM.pdf-255-PECAM1_1

Genes (47): IL23R LCK FZR1 HK2 IRS2 HSPD1 GYS1 H3-4 HSF1 LGALS3 HNRNPK GATA1 G6PD KAT2A LATS1 IDO1 HES1 LATS2 HSPB1 ERN1 IRS1 GPX4 COPS5 INPP4B TRIM28 LMNB1 HEXIM1 JAG1 GAB2 JMJD6 HDAC3 HDAC2 KIT JUNB IGF1R STK11 GLS LEF1 TRAP1 GAPDH HDAC1 HDAC6 HIF1A KEAP1 ERBB2 IGFBP2 GATA3
Column: 41375_2024_2208_MOESM1_ESM.pdf-256-FOXO3

Genes (47): JMJD6 TRAP1 HNRNPK LMNB1 IDO1 LEF1 ERBB2 HDAC1 IRS2 GAB2 HDAC2 IGF1R LATS1 ERN1 LGALS3 JUNB TRIM28 JAG1 H3-4 KIT STK11 FZR1 HK2 GATA1 GLS HDAC3 HIF1A COPS5 G6PD LCK LATS2 HSPD1 HES1 IRS1 GYS1 INPP4B IGFBP2 GAPDH IL23R KEAP1 GPX4 GATA3 HSPB1 HDAC6 HSPA9 HSF1 HEXIM1
Column: 41375_2024_2208_MOESM1_ESM.pdf-256-FOXO3_1

Genes (55): NLN MCL1 EIF2AK3 RELA PAK1 NUP98 MSLN PHLPP1 NUMB WDR77 NOTCH3 LYN TP53 STK4 MKNK1 PDCD4 MDM2 KMT2A MSH2 MSI2 NPM1 PCNA MAP2K1 MEN1 NF2 CD274 NOTCH2 PAK4 PAX6 OMA1 PEA15 NCSTN NDRG1 KDM1A NFE2L2 MTOR PDCD1 NOTCH1 CDKN1A MYH11 PXN RPS6KB1 SPP1 KMT2D MEF2C PARP1 PDGFRB MSH6 EP300 CDKN2A MYC NDUFB4 PDK1 CDKN1B MAPK14
Column: 41375_2024_2208_MOESM1_ESM.pdf-257-LRP6-pS1490_1; 41375_2024_2208_MOESM1_ESM.pdf-257-LRP6-pS1490_2

Genes (47): RPTOR PRKCA SPI1 PIM2 SETD1B PIK3CB RB1 BBC3 SIRT6 SDHA ARAF SFRP1 RPS6 PIK3CA SMAD1 BRAF PRKCB RHEB PTPN12 PTPN11 SRSF1 SGK3 RPA2 SMAD2 RAF1 SIRT1 PRMT1 PRMT7 EIF2AK2 SCD PTPN6 RAD50 PKM PRKAR1A SGK1 PPARA PREX1 PLK1 AKT1S1 S100A4 SETD1A RAD51 RIPK1 PRMT5 SF3B1 PTEN NRAS
Column: 41375_2024_2208_MOESM1_ESM.pdf-258-PI3K-p85

Genes (48): PIK3CA RPA2 PRMT1 PRKAR1A AKT1S1 RHEB SMAD1 SMAD2 SFRP1 SIRT6 PRKCB PPARA PIM2 PLK1 PIK3CB PRMT7 RAD50 PLCG1 RPS6 S100A4 PTPN11 NRAS SRSF1 PTEN PREX1 SIRT1 PTPN12 RPTOR SETD1A SCD SGK1 RAD51 RB1 BBC3 SETD1B SDHA EIF2AK2 PRKCA SF3B1 PTPN6 ARAF RAF1 RIPK1 SPI1 PRMT5 BRAF SGK3 PKM
Column: 41375_2024_2208_MOESM1_ESM.pdf-258-PIK3R1

Genes (40): H2BW2 SOD1 SSBP2 SOD2 TSC2 TSC1 STMN1 SRC VDAC1 WTAP TYRO3 VIM ERCC4 TAPBP KDR SNAI1 XPA SOX2 SUZ12 WDR5 TXNRD1 BIRC5 ZAP70 STAT3 TNK1 UGT1A1 WIPI2 TUBA1A XRCC1 STAT5A SYK VCP VASP VAV1 TGM2 TFRC SPARC STAT1 VHL WDR82
Column: 41375_2024_2208_MOESM1_ESM.pdf-259-SMAD5_phospho_Ser463_465

Genes (41): UGT1A1 H2BW2 TGM2 SSBP2 KDR SOX2 SYK VCP SNAI1 WIPI2 SOX17 VDAC1 WDR5 VIM TFRC SOD2 XPA ZAP70 SRC ERCC4 TSC1 VASP VAV1 SPARC STAT1 BIRC5 XRCC1 WTAP TUBA1A STAT3 TYRO3 TNK1 STAT5A TAPBP TSC2 STMN1 WDR82 SOD1 SUZ12 TXNRD1 VHL
Column: 41375_2024_2208_MOESM1_ESM.pdf-259-SMAD5_p463_465

Genes (88): CD70 DUSP4 CD4 DLX1 ATG3 CDH1 ASNS CDKN1A CDX2 BBC3 CDK9 EGFR BCL2 BAK1 CBL DNMT1 ATF3 DDB1 BCL2L1 CREB1 EEF2 CHEK2 AKT3 BAP1 BRAF ADAR CASP3 BIRC2 ARAF EEF2K CCND1 CBX7 CASP9 AKT2 AURKA AR BTK EIF4E ATG4B CSNK2A1 E2F1 CDK2 ANXA1 ASH2L ADM AKT1 CCND3 CSK ARID1A BCL2A1 ANXA7 BECN1 CD276 CHEK1 ATG7 CDT1 ASS1 CAV1 CDC25C CLPP DVL3 AKT1S1 EIF2AK3 CD74 CDKN2A ABL1 AKR1C3 DUSP6 DLST BID CCNB1 BRD4 CDK1 CD44 BCL2L11 BAX AIFM1 COPS5 EIF2S1 BMI1 BIRC5 CXCR5 DNM1L EIF2AK2 CD86 CDKN1B ACACA AXL
Column: 41375_2024_2208_MOESM1_ESM.pdf-260-Protein_Name

Genes (80): LEF1 HSPD1 HSF1 IDO1 MEN1 IGFBP2 ITGB1 ERG FOXO3 FOXM1 HSPA5 EPHA2 HDAC6 GATA3 JAK2 KDR JUNB EIF4EBP1 MKNK1 HDAC3 ITGA2 HES1 FASN GYS1 KIT KDM1A GATA1 KMT2A EIF4G2 LYN H3-4 ERN1 MAPK1 GLS HK2 MDM2 LATS2 FLI1 G6PD HDAC2 HDAC1 FN1 MEF2C FZR1 ERBB2 ESR1 EZH2 MAPK7 KMT2D FOS H2BW2 HNRNPK IRS2 HEXIM1 EIF4G1 MCL1 LATS1 MAP2K1 KEAP1 GPX4 HSPA9 HIF1A INPP4B EP300 JAG1 MECOM HSPB1 GAB2 JMJD6 ETS1 LCK LMNB1 EZR IGF1R KAT2A LGALS3 GAPDH MAPK14 ITGAL IRS1
Column: 41375_2024_2208_MOESM1_ESM.pdf-261-EIF4E_pS209

Genes (76): RHEB RIPK1 PIM2 MYC SIRT1 RPA2 PTPN6 NF2 PRKCB NDUFB4 PRMT1 S100A4 NPM1 PDCD4 PDK1 PRMT7 PLK1 PEA15 NUMB NLN PCNA OMA1 SDHA NRAS PRKAR1A PECAM1 SGK3 MSI2 PAK1 NCSTN SF3B1 PDCD1 PIK3CB PKM SGK1 NFE2L2 PDGFRB PREX1 MSLN SETD1B PPARA SFRP1 NOTCH2 SCD NUCLEOLIN MYH11 RAD50 PAX6 RPTOR PTPN11 NOTCH1 NOL3 RAD51 MTOR NUP98 RAF1 PTEN PHLPP1 SIRT6 PTGS2 PRMT5 PRKCA PXN NOTCH3 MUC1 PAK4 PTK2 RB1 PIK3R1 MSH6 PIK3CA SETD1A PTPN12 RPS6 RPS6KB1 CD274
Column: 41375_2024_2208_MOESM1_ESM.pdf-262-MSH2

Genes (55): STAT1 WTAP SOD2 TSC2 VIM SMARCB1 WEE1 VHL SYK VTCN1 SOX17 SRC TP53 STAT3 TGM2 TXNRD1 TYRO3 XPA SMAD2 TSC1 STK11 STMN1 TNK1 ERCC4 TAPBP SUZ12 WDR82 TIGAR VCP VASP STK4 SMARCA2 SNAI1 WDR5 SRSF1 SPI1 TFRC SSBP2 TP53BP1 SOX2 YWHAE WDR77 TUBA1A STAT5A UGT1A1 ZAP70 SPARC SOD1 XRCC1 TRAP1 TNFRSF4 VAV1 TRIM28 SPP1 WIPI2
Column: 41375_2024_2208_MOESM1_ESM.pdf-263-SMAD1

Genes (28): SOX2 EZH2 LYN EZR ARID1A EP300 HSF1 ASH2L JMJD6 CASP3 MAPK14 NOTCH3 SPARC AKT3 PPARA TNFRSF4 TYRO3 AKR1C3 SOX17 MKNK1 SCD ETS1 LCK CDKN1B EIF2AK2 SGK1 PKM BIRC2
Column: 41375_2024_2208_MOESM1_ESM.pdf-264-PS1_proteins

Genes (27): PDCD4 SUZ12 NOTCH1 IRS1 EIF4G1 G6PD FASN JAG1 FOS LMNB1 IGFBP2 BMI1 SGK3 GATA1 ITGAL SPI1 MECOM CBX7 CDH1 SMAD2 ASNS ADM NLN STK4 PAX6 BCL2 FOXM1
Column: 41375_2024_2208_MOESM1_ESM.pdf-264-PS2_proteins

Genes (21): TUBA1A STAT1 INPP4B EIF2AK2 EEF2K ARID1A GAB2 LMNB1 TP53BP1 MTOR PTEN SPI1 PIM2 PEA15 CD274 ADM EIF4E EIF4G1 SMARCA2 ERCC4 HK2
Column: 41375_2024_2208_MOESM1_ESM.pdf-264-PS3_proteins

Genes (14): BRD4 SUZ12 MEN1 MECOM ASH2L HDAC3 JMJD6 CBX7 SMARCA2 ARID1A SMARCB1 EZH2 EP300 BMI1
Column: 41375_2024_2208_MOESM1_ESM.pdf-273-Histone_Modifiers

Genes (9): TP53BP1 MECOM FOXM1 CHEK2 ERCC4 CDKN1B SPARC UGT1A1 WEE1
Column: 41375_2024_2208_MOESM1_ESM.pdf-273-Cell_cycle_and_DNA_damage_response

Genes (12): PDCD4 WIPI2 EIF2AK2 EEF2K PAX6 FOS SOX17 ETS1 ARID1A SPI1 EIF4G1 EIF4E
Column: 41375_2024_2208_MOESM1_ESM.pdf-273-Ribosomal_and_transcriptional_activity

Genes (13): ASS1 HK2 EP300 PKM PPARA NDUFB4 SCD FASN ASNS DLST ADM G6PD AKR1C3
Column: 41375_2024_2208_MOESM1_ESM.pdf-273-Cell_Metabolism

Genes (10): TSC2 TYRO3 RHEB MKNK1 PTEN AKT3 SMAD2 MAPK14 MTOR INPP4B
Column: 41375_2024_2208_MOESM1_ESM.pdf-273-Proliferative_pathways

Genes (5): CDH1 TUBA1A ITGAL EZR LMNB1
Column: 41375_2024_2208_MOESM1_ESM.pdf-273-Cell_adhesion_and_cytoskeleton_regulation

Genes (7): TNFRSF4 PEA15 LMNB1 BCL2 CASP3 CD274 BIRC2
Column: 41375_2024_2208_MOESM1_ESM.pdf-273-Apoptosis

Genes (6): IRS1 SGK1 IGFBP2 GAB2 KIT SGK3
Column: 41375_2024_2208_MOESM1_ESM.pdf-273-Signaling_regulation

Genes (5): NOTCH3 CD4 CD74 JAG1 NOTCH1
Column: 41375_2024_2208_MOESM1_ESM.pdf-273-T_Cell

Genes (66): CDT1 BAK1 AXL BIRC2 CASP3 CDH1 CHEK2 ADAR BRAF CD276 CDK9 ASH2L BECN1 CDKN2A ANXA1 ATG4B BIRC5 CBX7 BAX CDKN1A CDX2 CD4 CDK1 AKT1S1 BCL2L1 BCL2A1 CCND1 BID BRD4 BTK CCNB1 ARID1A ATG3 ATG7 BCL2 ASNS CDKN1B CDK2 BBC3 CCND3 CD86 ATF3 ABL1 ANXA7 CD74 CDC25C CD70 ADM AKR1C3 CHEK1 ARAF CAV1 AKT2 CD44 BCL2L11 AURKA ACACA CASP9 AIFM1 AR AKT3 CBL BMI1 AKT1 ASS1 BAP1
Column: 41375_2024_2208_MOESM1_ESM.pdf-286-Protein

Genes (60): CSNK2A1 DNM1L EP300 HDAC3 DPF2 HDAC1 G6PD GYS1 EIF2AK3 FLI1 HES1 ERG FN1 CXCR5 DLX1 FASN FOS EIF4G1 EIF2AK2 HSPA9 FOXO3 EZR DVL3 H2BW2 FOXM1 DUSP4 COPS5 EIF2S1 DNMT1 CSK ERBB2 GAPDH EZH2 ETS1 EEF2K GPX4 EGFR DUSP6 E2F1 GLS GATA3 CSE1L HDAC6 EEF2 HSPA5 EIF4EBP1 FZR1 ESR1 EPHA2 GATA1 HDAC2 EIF4E CREB1 CTCF ERN1 XPO1 DLST DDB1 GAB2 EIF4G2
Column: 41375_2024_2208_MOESM1_ESM.pdf-287-CLPP

Genes (68): H3-4 HIF1A KEAP1 KDR MEN1 MAP2K1 NOL3 JAK2 NCSTN NF2 MAPK14 JUNB IGF1R MTOR ITGB1 MUC1 NUP98 KAT2A LEF1 ITGA2 MSI2 HSPB1 OMA1 IDO1 MCL1 MYH11 MYC NFE2L2 IRS1 NUMB NUCLEOLIN NLN MAPK1 KMT2A NOTCH1 NRAS HNRNPK JMJD6 NOTCH3 MSLN MKNK1 JAG1 HSF1 MEF2C IL23R LGALS3 KIT LMNB1 MECOM KDM1A NPM1 HSPD1 LCK MDM2 LATS2 MSH2 ITGAL NDUFB4 LYN LATS1 IRS2 KMT2D IGFBP2 MAPK7 INPP4B NOTCH2 HK2 MSH6
Column: 41375_2024_2208_MOESM1_ESM.pdf-288-HEXIM1

Genes (54): SF3B1 PDCD1 PKM SIRT1 RPTOR PCNA PTPN6 SGK3 PPARA PIK3CA RHEB PTPN11 PRMT1 RPS6KB1 PDGFRB SETD1A PHLPP1 RAD51 SETD1B RB1 RPS6 PTEN PRKCA RAF1 RAD50 PTK2 SDHA PIM2 S100A4 SIRT6 SFRP1 PLK1 RIPK1 PREX1 SGK1 PDK1 PTPN12 PXN PRKCB PAK1 PAX6 PAK4 CD274 PIK3R1 PRKAR1A PTGS2 PEA15 SCD PDCD4 PRMT7 PRMT5 PECAM1 PIK3CB RPA2
Column: 41375_2024_2208_MOESM1_ESM.pdf-289-P90RSK_pT573

Genes (56): TUBA1A TAPBP SRC VHL TRIM28 STK11 WIPI2 SPI1 SPARC TSC2 XRCC1 TRAP1 SPP1 STAT3 WEE1 SMAD2 WDR82 SUZ12 STAT5A VIM UGT1A1 TSC1 SNAI1 SOX2 TFRC SMARCA2 VASP TIGAR XPA SOX17 WDR5 WDR77 SMARCA4 TXNRD1 SYK ERCC4 VCP YWHAE STMN1 VTCN1 TYRO3 SSBP2 STK4 SRSF1 VAV1 TGM2 SOD2 TNFRSF4 TP53BP1 TP53 SMARCB1 ZAP70 STAT1 TNK1 SOD1 WTAP
Column: 41375_2024_2208_MOESM1_ESM.pdf-290-SMAD1

Genes (43): TNFRSF4 CBX7 STK11 ATG4B TNK1 PAK4 ERN1 ZAP70 GATA3 LEF1 XPA H2BW2 WIPI2 JAG1 CASP9 VTCN1 ANXA7 BCL2L1 ADM PTK2 ETS1 FZR1 PEA15 TGM2 DLST CD4 PXN CDKN2A SRC PLK1 PDCD1 NFE2L2 CDKN1B LGALS3 UGT1A1 TFRC SOX2 SPARC LCK NF2 ITGA2 FN1 BTK
Column: 41375_2024_2208_MOESM1_ESM.pdf-291-DE_proteins_C1

Genes (47): KMT2D SF3B1 SMARCA4 VIM MSH6 EEF2 BCL2 WDR5 LMNB1 MSI2 NLN TRIM28 DPF2 PTEN HSF1 CDK9 WTAP PRMT1 HSPD1 SMARCA2 RAD50 TP53BP1 NUCLEOLIN STAT5A SSBP2 EEF2K EIF4EBP1 NUP98 PDCD4 MEN1 ANXA1 KIT SMARCB1 CTCF BRD4 ADM EZH2 SPI1 RPA2 DLX1 ASH2L CASP3 KMT2A ARID1A OMA1 CSE1L JAK2
Column: 41375_2024_2208_MOESM1_ESM.pdf-291-DE_proteins_C4

Genes (9): LEF1 ERN1 S100A4 ZAP70 FZR1 CD4 CDKN1B CDKN2A ETS1
Column: 41375_2024_2208_MOESM1_ESM.pdf-291-down_regulated_C5

Paper: PMC11073970
